Paper: PMC8023047
Gene lists read by software from the paper's tables and supplementary files (Rummagene). Names were converted to human gene symbols, whatever the organism studied; row order is not kept.

Column: mmc2.xlsx-Table_S2-Table_S2_The_gene_sets_representing_immune_signatures
Caption: Supplementary data 2
Genes (13): HLA-DMA HLA-DMB HLA-DOA HLA-DOB HLA-DPA1 HLA-DPB1 HLA-DQA1 HLA-DQA2 HLA-DQB1 HLA-DQB2 HLA-DRA HLA-DRB1 HLA-DRB5

Column: mmc2.xlsx-Table_S2-Unnamed_3
Caption: Supplementary data 2
Genes (8): CD38 CSF2 CTLA4 IFNG IL12RB2 LTA STAT4 TBX21

Column: mmc2.xlsx-Table_S2-Unnamed_4
Caption: Supplementary data 2
Genes (6): CXCR6 GATA3 IL26 LAIR2 PMCH SMAD2

Column: mmc2.xlsx-Table_S2-Unnamed_6
Caption: Supplementary data 2
Genes (10): CLEC4C CXCR3 GZMB IL3RA IRF7 IRF8 LILRA4 PHEX PLD4 PTCRA

Column: mmc2.xlsx-Table_S2-Unnamed_8
Caption: Supplementary data 2
Genes (70): ACP5 ACSL4 ADAT2 ADPRH AHCYL1 ANKRD10 BATF BCL2L1 CADM1 CASP1 CCR8 CD177 CD274 CHRNA6 CHST2 CHST7 CSF1 CSF2RB CTLA4 CTSC ENTPD1 ERI1 ETV7 FKBP1A GCNT1 GRSF1 HS3ST3B1 HSDL2 HTATIP2 ICOS IKZF2 IL12RB2 IL1R1 IL1R2 IL21R JAK1 KSR1 LAPTM4B LAX1 LAYN LEPROT LIMA1 LTA LY75 MAGEH1 NAB1 NDFIP2 NETO2 NFAT5 NFE2L3 NPTN PTPRJ RNF145 RRAGB SLC35F2 SOCS2 SSH1 SSTR3 TFRC THADA TIGIT TMEM184C TMPRSS6 TMT1A TNFRSF18 TNFRSF4 TRAF3 VDR ZBTB38 ZNF282

Column: mmc2.xlsx-Table_S2-Unnamed_9
Caption: Supplementary data 2
Genes (9): EVI2B HSD17B11 KDM6B MEGF9 MNDA NLRP12 PADI4 SELL TRANK1

Column: mmc2.xlsx-Table_S2-Unnamed_11
Caption: Supplementary data 2
Genes (6): CTLA4 FOXP3 GPR15 IL32 IL4 IL5

Column: mmc1.xlsx-Table_S1-Table_S1_The_genes_differentially_expressed_between_non-ICU_and_ICU_COVID-19_patients
Caption: Supplementary data 1
Genes (67): ADAMTS2 ALOX15B AMPH ANXA3 ARG1 ARMC12 ASPH BPI CA1 CA4 CD177 CD24 CEACAM8 CHIT1 CSGALNACT1 CTSG DAAM2 DEFA1 DEFA1B DEFA3 DEFA4 ECHDC3 ELANE EPCAM FKBP5 FLT3 GADD45A GRB10 HBD HPGD IL18R1 IL18RAP IL1R1 IL1R2 IRAK3 LCN2 LRRC70 LTF MACIR MAOA MCEMP1 MMP8 MMP9 MS4A3 OLAH OLFM4 ORM1 ORM2 PCOLCE2 PER1 PFKFB2 PGLYRP1 RNASE3 S100A12 S100P SAMSN1 SAP30 SLC5A9 ST6GALNAC3 TCN1 TMIGD3 TPST1 VNN1 VSIG4 WFDC1 ZBTB16 ZNF608

Column: mmc1.xlsx-Table_S1-Unnamed_5
Caption: Supplementary data 1
Genes (309): ABI3 ABLIM1 ADA ADA2 ADGRG1 ADGRG5 AHNAK ALOX15 ANO9 APOL3 ARHGEF10L ARL4C ATP10A ATP8B2 BCL11B BCL2 BCL9L BICDL1 BIN1 BIRC3 BTN3A3 C1orf54 C2 CAMK1 CARD11 CCL2 CCL4 CCL4L1 CCL5 CCR1 CCR3 CCR5 CCR7 CD101 CD160 CD2 CD244 CD247 CD28 CD300E CD300LB CD36 CD3D CD3E CD3G CD4 CD40LG CD5 CD52 CD6 CD69 CD7 CD74 CD81 CD86 CD8A CD8B CD96 CDC25B CES1 CHLSN CIITA CLC CLEC10A CMKLR1 CMPK2 CPA3 CPVL CRTAM CSF1R CTSO CTSW CX3CR1 CXCL10 CXCL8 CYB561 CYSLTR1 DDX60 DHX58 DOCK10 DRC2 DTX3 DUSP2 DUSP6 DYRK2 EEIG1 EGR2 EOMES EPB41L3 ESYT1 ETS1 ETV7 EVL FASLG FCER1A FCMR FCRL3 FCRL6 FGFBP2 FGL2 FLT3LG FYN GBP1 GBP3 GBP4 GBP5 GIMAP1-GIMAP5 GIMAP5 GIMAP6 GIMAP7 GNGT2 GNLY GPR162 GPR171 GPR174 GPR18 GZMA GZMB GZMH GZMK GZMM H2BC17 H2BC9 HAPLN3 HDC HERC5 HERC6 HLA-DMA HLA-DMB HLA-DPA1 HLA-DPB1 HLA-DQA1 HLA-DQA2 HLA-DQB1 HLA-DRA HLA-DRB1 HLA-DRB3 HLA-DRB5 HOPX HSH2D ICAM2 IDO1 IFI27 IFI44 IFI44L IFI6 IFIH1 IFIT1 IFIT2 IFIT3 IFNG IKZF3 IL11RA IL18BP IL2RB IL32 IL7R ISG15 ITGA4 ITGB7 ITK JUP KLRB1 KLRC1 KLRC2 KLRC3 KLRC4 KLRC4-KLRK1 KLRD1 KLRF1 KLRG1 KLRK1 LAG3 LAP3 LAT LBH LCK LEF1 LFNG LGALS2 LGALS3BP LILRB1 LPAR6 LY6E LY86 LY9 MAF MAL MAP4K1 MATK MCUB MDFIC MOV10 MPEG1 MT2A MX1 MYBL1 MYCL NAAA NAPSA NCALD NCR3 NELL2 NFATC2 NKG7 NLRC3 NUP210 OAS1 OAS2 OAS3 OTOF P2RY10 PARP12 PARP14 PCBP4 PCED1B PDZD4 PEA15 PID1 PLA2G7 PLAAT4 PLCG1 PLEKHO1 PLXNB2 PMAIP1 PPP1R16B PRF1 PRKACB PRKCH PRKCQ PRKX PRR5L PRSS23 PRSS33 PTPN4 PTPRCAP PYHIN1 RALGDS RASGRP1 RASSF4 RFTN1 RORA RSAD2 RTP4 RUNX3 S1PR5 SAMD3 SAMHD1 SEPTIN1 SERPING1 SH2D1A SH2D1B SH2D2A SIGIRR SIGLEC1 SIRPG SIT1 SKAP1 SLAMF6 SLAMF7 SLC2A6 SLFN5 SMAD3 SMN2 SPOCK2 SPON2 ST3GAL5 ST6GALNAC6 STAT2 STAT4 SYTL2 TARP TBC1D4 TBX21 TC2N TCF7 TESPA1 TGFBI TGFBR3 THEMIS TIAM1 TIGIT TLE5 TLR7 TMEM109 TMEM229B TMEM268 TNFRSF10B TNFRSF25 TNNT1 TPPP3 TRABD2A TRAF3IP3 TRAF5 TRAT1 TRIB2 TRIM14 TSEN54 TTYH2 UBASH3A UPK3A USP18 XAF1 XCL2 ZAP70 ZBP1 ZNF385A ZNF600 ZNF683
